Source: Rummagene, which extracts columns of genes from supplementary tables. Genes are given as human symbols even where the study used another organism, and not in the table's order.

Genes (60): DNAH5, EVC2, MYH11, LOXHD1, NOX3, DCHS2, CTTNBP2, NLRP12, HCN4, LRP1B, SPEN, WDR87, ATAD2B, RIMS2, CCDC178, MYH2, CR2, ZNF98, ZNF716, DNAH17, SRCAP, TENM2, CDH9, DNAH8, KCNT1, EFEMP1, ABCA3, FASN, CDK9, COP1, RUNX1T1, PCDHA12, ALMS1, ENGASE, SCN7A, SEMA3A, PLA2G4A, DSE, KPRP, SORCS1, POSTN, CACNA1A, ZFPM2, PLXNB3, COBLL1, TRDN, FAT2, PBRM1, MAP2, NES, SLIT2, ARHGEF17, ANGPTL8, DOCK2, ZNF835, PTGER3, ADAMTSL3, PRICKLE1, ARID1A, ADAMTS12
Column: DataSheet1.xlsx-TableS1-Table_S1_The_prognostic_potential_of_the_altered_clonal_somatic_mutations_in_overall_survival
Caption: Click here for additional data file

Genes (88): SACS, ARHGEF17, SMG1, ATR, EPHA3, PLXNB3, COP1, XIRP2, ANGPTL8, CDH9, DCDC1, HSPG2, RBMXL3, ELAPOR2, NOS2, CDCP1, NRXN1, SRRM2, LAMB1, ADRA1D, SLC4A10, USH2A, LAMA5, OR6P1, ANKRD11, DYSF, FAM184A, TRPM6, MEGF8, ATP13A4, MPO, CR2, PPM1H, SPAG17, ABCB1, SH3TC2, ATRNL1, DOCK2, COL3A1, FBXO42, CLASP2, DICER1, THSD7B, FAT4, BMPER, LRRK2, DNAH14, DLEC1, GPR101, MUSK, RXRB, THBS3, CELSR3, AHNAK2, PRPF8, DTX3, SLIT3, STK32B, STRADA, PLXND1, APOB, BSN, PKD1L1, GPR63, OR5D14, CLSTN2, ZAN, NF2, ADAMTSL3, PTPRT, PPFIA2, ARHGAP22, CUBN, CDK9, COPA, PCDHB2, IL21R, CNTN5, TEX11, MAST4, SRRM4, BEND3, ZNF536, KTN1, GMPS, GABRA4, AMPH, FER1L6
Column: DataSheet1.xlsx-TableS2-Table_S1_The_prognostic_potential_of_the_atered_clonal_somatic_mutations_in_recurrence-free_survival
Caption: Click here for additional data file

Genes (517): TTLL6, CLIP4, BGLAP, NXPH3, GIP, OR10J5, POLR1F, LCE1B, HOXB13, BHLHE22, CA14, S100A9, TMOD4, PITPNM1, GBA1, CORO1B, FCRL3, APOA2, ASH1L, SPRR1A, AKAP6, SELENBP1, IGF2BP1, RPTN, FAM221A, DENND4B, FGF4, SPIDR, SPRR3, C1orf56, ATP8B2, ARHGEF2, KAT7, C1orf226, SPOP, HOXB2, ATP5MC1, ITLN2, INSRR, FLG2, OAZ3, PKLR, RFX5, RPS27, MLLT11, TIMP3, MATR3, SELP, SERPINH1, PPP1R9B, CLK2, FCRLA, SELE, KLHL35, KCNJ10, PLIN2, MTFR1, KPRP, TDRKH, EFNA3, CCND1, RALGAPA1, TNFSF18, LINGO4, NFKBIA, SLC39A1, RASSF4, NAXE, LRRC59, PPP1R42, FCER1A, PHB1, PBXIP1, PRR9, CFAP126, FCRL6, FCER1G, CRNN, CD1A, DCST1, OR6P1, ETV3, OR10Z1, RRS1, ARMC1, CATSPERG, OR10K2, DCAF8, LCE3B, ENTREP3, RAPGEF5, DEPP1, THEM4, WIPI1, B4GALNT2, ARFGEF1, PCP4L1, ZNF496, GNGT2, F11R, PEX19, PTPRCAP, KIRREL1, METTL25B, TMEM72, PI4KB, MCM4, SAMD14, GAREM2, SLAMF6, NIT1, HOXB3, S100A14, VSIG8, PDK2, APCS, PMF1, GOLPH3L, TOGARAM2, CD48, CABP4, SLC35E3, SEMA4A, DAP3, ILRUN, CHRNB2, LYSMD1, SH2D1B, S100A1, S100A13, IFI16, LCE1E, S100A7A, SPRR2F, KIF26B, OR6Y1, ECM1, NECTIN4, SCNM1, VPS72, TSPAN13, RORC, UBE2Q1, KPLCE, YY1AP1, SEMA6C, LRP5, LCE3C, LYZL2, CASQ1, OR10K1, NDUFS2, SLC25A44, ANP32E, KCNK6, TPM3, CD1E, HOXB6, S100A12, MNDA, HOXB1, RAD9A, MTX1, SNAPIN, CERS2, ANXA9, TPBGL, LCE2A, VANGL2, TMEM196, LELP1, CCDC126, NOS1AP, FCGR2A, SLC7A10, LMNA, VXN, SLC23A1, CYP7B1, CPVL, THEM5, ZNF687, PEAR1, CLVS1, MRPL27, LY9, C8orf44-SGK3, PHOSPHO1, SMYD3, PGLYRP3, S100A2, PAQR6, ILF2, RUSC1, ACSF2, TSTD1, SLC27A3, PRPS1L1, KHDC4, CCT3, NUP107, RXFP4, CDC42SE1, XYLT2, FLG, NHLH1, PRAC1, SHC1, DGAT2, CRPPA, PRPF3, FERD3L, FCGR3A, CEBPD, CD1D, PYGO2, OR10R2, RPS3, CELF3, MOGAT2, JTB, MIP, S100A11, UAP1, OR6N2, NGFR, HOXB4, SELENOI, SPATA46, ITLN1, OR10T2, CD5L, SLAMF7, CSGALNACT2, CRTC2, LCE6A, TCHHL1, LCE2C, SPRR2A, SLAMF9, UBQLN4, ZNF22, PROB1, DPM3, SH2D2A, SPRR2E, GDPD5, HDGF, RAP1B, S100A8, HOXB8, MYRFL, ASXL2, UBE2Z, LCE1F, PACSIN1, AIM2, DNAJC5B, SMCP, SPRR1B, ADAM15, TIPE2, DUSP23, CGN, CHD7, SLC50A1, POGZ, NPR1, INTS3, TDRD10, PNN, PSMB4, SLC35B1, C2CD4D, IGSF8, ATP1A2, TRIM46, CHN2, ADHFE1, SSR2, LCE4A, HAX1, MIA2, GPR152, PRAC2, APH1A, RAB2A, ENSA, AHR, CALCOCO2, LCE5A, SNX13, ATAD2B, BCAN, AGR3, TNFSF4, ALDH3B1, HAPLN2, NDUFS8, STK31, ABI3, ECSCR, SPRR2G, OR10X1, EME1, DEDD, CFAP141, YTHDF3, TTC24, FCRL1, BNIPL, RSAD1, PRCC, NUP210L, AGR2, CABP2, ST3GAL5, CHTOP, SPDEF, KCNJ9, PMF1-BGLAP, SHE, HOXB7, RIT1, CD1C, CDK2AP2, HSPA6, DLX4, SLAMF8, USP21, HCN3, MSTO1, LCE1A, USF1, STING1, UFC1, IGSF9, ZNF124, SNX27, MEF2D, SPRR4, OR6K2, DTNB, PSMD4, ASPH, S100A16, SCAMP3, PIGM, COL1A1, ISG20L2, UBAP2L, ETV3L, CFAP45, ADAMTS4, ACKR1, INSM2, DNMT3A, CADM3, TCHH, OR10J1, SLAMF1, SPRR2D, MCL1, RAB25, NR1I3, KLHDC9, SP2, ARHGAP30, CSPP1, TOMM40L, UBE2V2, LCE3D, THBS3, ARHGEF11, SPRR2B, DNAJC18, HRNR, SETDB1, TGM2, HOXB9, COPA, HOXB5, TIMELESS, SCCPDH, LCE2D, PPOX, EFNA4, ANKRD45, FAM117A, CIART, FDPS, FCRL5, KRTCAP2, ZBTB7B, RHBG, LAMTOR2, SELL, MYBL1, S100A6, LENEP, MEX3A, GABPB2, IL6R, RPRD2, KCNN3, ADAR, SMG5, FGF19, FGF3, OLFML2B, MRPL9, LCE2B, LTAP1, VCPIP1, NCSTN, OR13A1, MRPL24, TWIST1, ZNF217, EFNA1, SGCA, LCE1C, UBXN2A, GATAD2B, ATP1A4, CA4, CRP, CD1B, MYEOV, SPINT2, TUFT1, TMEM134, NES, COPS5, C1orf54, MUC1, CD244, EPN3, SPATA24, ITGA3, PAIP2, CRCT1, YIF1B, CRABP2, FCGR3B, TFB2M, PRUNE1, LCE3E, SIL1, RIIAD1, C19orf33, PYHIN1, PEA15, MRPS21, NTRK1, PIP5K1A, LCE1D, S100A5, B4GALT3, TMEM92, CREB3L4, DLX3, FCRL4, SPTA1, LTO1, S100A10, UHMK1, OR6N1, FCGR2B, FIRRM, AIP, LCE3A, TMEM79, MZB1, IVL, ZMAT4, TARS2, DCST2, BZW2, TSACC, SGK3, TAC4, FCRL2, S100A3, CD84, OR6K6, CHAD, LRRC71, CKS1B, GON4L, GLMP, VHLL, S100A4, S100A7, ARNT, HADHA, FLAD1, F5, RAB13, AQP10, SPAG6, ADAMTSL4, PFDN2, GPATCH4, OR6K3, ZNF652, PGLYRP4, USP32, CNST, IQGAP3, PMVK, PDE7A, PSMA6, SYT11, MINDY1, SNF8, TAGLN2
Column: DataSheet1.xlsx-TableS3-Table_S3_The_prognostic_potential_of_the_atered_clonal_CNAs_in_overall_survival
Caption: Click here for additional data file

Genes (485): HELZ, RAPGEF4, RTN4, ZNF385B, PBX1, ZBED5, ANKRD18A, NIBAN1, CEP350, SH2D2A, KPNA2, HDGF, RGS13, INSRR, LRRC10, DNM3, PIGC, FCGR3A, DLK2, RC3H1, SLC30A6, DKK3, APH1B, SH2D1B, DARS2, DDR2, PAQR6, GAS2, DCAF8, C5orf46, PPFIA4, F11R, OR10R2, BPTF, KCNJ2, PRR7, RGS2, UBE2E3, ABCA6, RPL37, IFNG, TPR, OR10K2, OR10T2, HMCN1, ZNF648, DOK3, TTN, HERC1, PDLIM7, VAMP4, RGS16, FMO1, OR6P1, FCGR2B, TNR, TAGLN2, PTGS2, SMURF2, RAB3IP, SNX1, CACNG1, KLHL20, AIM2, SERPINC1, CCT2, FKBP7, BLZF1, ATP1B1, F12, STRN3, MXD3, OR6Y1, CASQ1, CD5L, OR6N2, ARHGEF2, GPATCH4, OR10J5, SLC34A1, EIF4G2, MNDA, ARHGAP5, RANBP3L, FCRL1, TEDDM1, ARPC5, OR6K3, IGSF9, WIPI1, ITGA4, SVIP, UBQLN4, PRKAA1, TIMP3, ABCG8, UPF1, PCDH15, GPR25, CAMSAP2, DHX9, CFAP45, PITPNC1, XPR1, ABCA10, DUSP23, STX6, RPS27L, LAMC1, AXIN2, APCS, MAEL, MAP2K6, COLGALT2, PRELID1, RGL1, METTL13, PROP1, FAM193B, KLHL12, ZNF257, TRMT1L, INAVA, PRRX1, CADM3, MYOC, CACNA1E, BRINP3, OR10Z1, TNNT2, SELL, CHN1, SWT1, BGLAP, RNF2, SLC25A44, SCFD1, TMEM79, MAP3K20, DDX41, IGSF8, VSIG8, ACTR2, SYT2, CD84, AMZ2, FMO3, SUCO, PKP1, NOS1AP, CEP112, ANGPTL1, TMED9, FCRLB, ATP1A4, CCDC181, KDM5B, ASTN1, ZNF143, RO60, KCNJ10, ARL8A, CACNG4, ATP2B2, HSD17B7, ABCA9, ETV3L, ZNF506, RAB24, MRPL24, SOAT1, CHI3L1, F5, TPM1, PDC, BBOX1, GLRX2, MEF2D, OR6N1, SELE, RHBG, NMNAT2, RBM4B, IRAG1, PMF1, BEST3, UBE2T, IPO9, RABIF, CD1C, GDF1, CRABP2, ABCA5, NCF2, UCHL5, FAM20B, SLC25A42, PRKRA, ZNF281, ISG20L2, APOBEC4, DBN1, CD247, HSPA6, ADIPOR1, PEPD, PMF1-BGLAP, ZNF714, PIGM, IGFN1, FANCF, RGS18, CACNG5, ZDHHC13, COPE, ACKR1, PYHIN1, RGS1, SHISA4, N4BP3, RNASEL, B4GALT7, OR6K6, GPR52, VHLL, NUP35, GRK6, RGS21, FAM153A, ITPRID2, CPSF6, DDX49, FCRL4, FCER1A, YKT6, GPR37L1, C1orf226, EGFLAM, OR6K2, PEX19, SLC35E3, SEC13, ATP5MC3, GLUL, FCRL6, LRRC71, SMG5, FBXL22, SCYL3, SBDS, RNPEP, CCT3, NADK2, PRCC, SPATA46, SLC22A5, PJVK, FCGR2A, UCK2, LRRC52, NME7, NOL11, SPTA1, IFI16, VANGL2, LMAN2, ATP1A2, NFKBIA, SPTBN2, SPINK1, GDNF, KIFAP3, FAM163A, LMOD1, CLHC1, SHCBP1L, TMPRSS2, C7, PEAR1, ASCL5, IRAK2, RCSD1, SKP2, TMEM183A, GNA13, TNFSF18, TIMM17A, EDEM3, TNFSF4, STXBP4, BLM, KIF14, DPT, NES, IQGAP3, HOMER3, MTIF2, TMEM9, DTD2, RAB8B, FMO4, SPIDR, CIAO2A, ETV3, TOR1AIP2, CYB5R1, FASLG, PTPN7, NEK7, COMP, TTC23L, FAM20A, NPHS2, CENPL, SELP, PHLDA3, CREG1, EML6, ANKRD45, FAM78B, CAPSL, NEUROD1, RGS4, MR1, AKAP6, FRS2, C1orf105, RMND5B, RPS27A, OR10X1, NAXE, COPA, CERKL, UGT3A2, TMEM248, PAPPA2, MYRFL, RGS8, MROH9, SSR2, LYVE1, MLLT11, PRDX6, MYBPH, HAPLN2, NHLH1, PFN3, OLFML2B, SLC19A2, FIRRM, FCRL2, GCOM1, ABCA8, ARMC6, LMBRD2, METTL25B, SLAMF1, ZNF708, MGST3, IER5, RXRG, KIF2B, CD1A, RGSL1, MX2, CCDC85A, DUSP12, USP3, TADA1, CARD6, NCSTN, TMCO1, C17orf58, ILDR2, DNAJC10, NAV1, ATP9A, IVNS1ABP, CDC42SE1, CRP, NTMT2, ADORA1, ODR4, DDX59, ABL2, ATF2, GLMP, PSMA6, LAMC2, TOR1AIP1, SMG7, NPL, TTC33, CERS1, CD48, CTR9, OSBPL6, TNNI1, TSACC, C1orf21, MX1, SLAMF9, NTRK1, KIF21B, ZNF431, RGS14, MROH2B, KCNJ9, MYZAP, CRTC3, RCE1, TDRD5, CD1E, FCRL3, SLAMF8, ARSG, SLAMF6, MYOG, SEMA4A, TTC24, IGFBPL1, OR10J1, TATDN2, GPR33, NUP107, ZBTB37, ALDH1B1, FRZB, COP1, KCNJ16, FMO2, ZMAT4, PRG4, MTMR12, ATF6, RSAD2, POGK, METTL2A, FCGR3B, TSEN15, FCRL5, PRRC2C, SCGB3A2, GPA33, PTGER4, PRKAR1A, LAD1, BCAN, KIAA1614, CSRP1, ARHGEF11, ADM, DUSP19, ELF3, TOR3A, OR10K1, TSHZ2, TOP6BL, CACNA1S, LMX1A, EFEMP1, METTL18, SESTD1, POU2F1, KIRREL1, SOX9, SLC16A6, NCKAP1, NR5A2, B3GALT2, FCRLA, ZNF738, DYRK2, ALDH9A1, SLC9C2, CDC73, PLA2G4A, CAMK2B, LGR6, CD1B, CD1D, CMPK2, GHRL, PEA15, CCDC88A
Column: DataSheet1.xlsx-TableS4-Table_S4_The_prognostic_potential_of_the_atered_clonal_CNAs_in_recurrence-free_survival
Caption: Click here for additional data file

Genes (521): AURKA, MYOM2, IGF2BP2, EPHX2, ADAP2, DEPDC7, FLVCR1, SPC24, SLC7A11, TMEM82, PAFAH1B3, UBE2T, FLT3, CDC37L1, SANBR, TREH, SMARCA2, PRC1, ANGPTL1, CENPH, ASNS, METTL2A, KIF18B, TBX21, FAM167B, ITGAD, CDCA3, VPS72, SF3B2, SMC4, GRK6, NIF3L1, SLCO2B1, CENPF, CD8A, CABP4, TCOF1, MYBL2, TRIM28, CCT3, SRPK1, CDCA4, RAMP3, NR1I3, STRN4, CCDC97, GPT, DIAPH3, SACK1D, RCAN1, SHCBP1, KPNA2, WAS, FCN3, PIAS3, TPX2, SUMO2, UBE2Q1, RORA, TLCD1, SKA3, SAT1, CLEC12A, ENG, DYNC1LI1, PCTP, CACYBP, CHRNA5, CYP2C9, DUSP10, KIF11, DLGAP5, ABCC5, SYNE1, CIDEB, BUB1, TNXB, STEAP4, GPR65, COPS7B, CDC25C, SSRP1, FAM163B, RDH16, FTSJ3, EHHADH, DTD1, SGO1, NT5DC2, CENPK, CDC123, PNPLA7, DAZAP1, PTTG1, APOF, CUL4B, FOXM1, ALDH8A1, C4orf46, HAAO, HGS, ACTL6A, NOL12, TKFC, PRF1, CPSF4, CHST4, RAD54B, OSBP2, TMEM69, SOCS2, TCF3, COL25A1, DACH1, KIF20A, FITM1, CBFA2T3, ZIC2, EZH2, MCM5, TOP2A, ADSL, ZNF831, TRMT6, IGFALS, TTK, CRHBP, CYP3A4, UBE2C, CCNA2, INMT, PDZD4, HMMR, SNRK, ECHS1, HNRNPR, GFOD1, RUMY2, TRAIP, SKA1, G6PC1, CLSPN, GINS1, E2F7, GLYATL1, NAE1, CPSF3, BHMT, GPD1, CDC45, EXOG, RNF125, SMARCC1, CDCA8, LAPTM4B, ESR1, CDK1, CDKN2C, VBP1, PGLYRP2, APLNR, ALDH5A1, LSM12, SIX1, FEN1, CNOT3, KIF4A, TMC7, KIF14, SNRPC, LILRB5, NCAPG, PCLAF, ABCA9, PRMT1, UBE2S, STIP1, TOMM22, SNRPD1, ADAMTSL2, ANKRD24, SLC38A12, CPEB3, DNASE1L3, EDNRB, XPOT, RDH5, HSPA4, TROAP, FCRL3, HROB, ENOPH1, RFC4, IYD, GADD45B, NUF2, FYN, SNRPB, RND1, TRIM45, CKS2, JCHAIN, GZMA, CXCR6, CHRAC1, U2AF2, LDB2, GRPEL2, PIGM, SLC4A11, PLGLB2, ACYP1, POLD1, SELP, DNMT3B, CCT5, PCNA, EFNA4, C11orf21, NRAS, MAD2L1, APOA5, NR3C2, RAD1, DNAAF5, H2AZ1, SLC27A5, CD1C, RIPOR3, C16orf54, CD247, SCML2, MSH6, ELN, EEF1E1, PLA2G12A, ZWINT, ITK, MCM4, PDK4, UCK2, GZMK, ZIC5, ERG, RARS1, LARS1, MYCT1, NCR1, GADD45G, PLK1, ETFRF1, NEK2, CDK16, LPA, NDC80, RNASEH2A, SPN, NUSAP1, PIGC, ZCCHC24, CRYAA, ENTREP3, IL18RAP, STOM, UTP6, GNA14, CDKN2A, CKAP2L, RUVBL1, FAM107A, TXNDC9, TOMM40, HMGA1, ACADS, FUT2, ACOX1, DEDD, FAM149A, HSD17B13, DMGDH, PPP2R1A, AURKB, PSMD11, CLEC17A, PRR11, NUP37, IGF2BP1, ASPM, CCT2, CDCA5, PDE2A, NCAPH, RBM28, SUCLG2, DBF4, NEU1, FBXL18, CCNE1, MKI67, RALY, RNF8, CENPL, DLG5, MELK, MSTO1, TMEM131L, FABP5, IL33, EIF3B, CST7, CNDP1, TSEN15, PLPP6, PPME1, VPS35, TP53I3, NR1I2, ACKR5, TEK, CENPI, ENAH, CCNB2, BCL9, STC2, BAIAP2L2, OGDHL, CLEC9A, C7, CHAF1A, RUMY4, DTL, CYP2A6, C5orf34, TMEM220, CFP, MASP1, GIMAP6, KIF3A, UBAP2L, SH3D19, CCNF, UBE2Q2, THRSP, ADRA1A, DBF4B, ACAP1, KLF9, METTL6, EHMT2, ASF1B, NUP62, MLYCD, UTP14A, IGFBP3, PANK1, CYP2A7, PTGES3, CDKN3, ACADVL, UROC1, TK1, ARHGAP39, GZMH, SNRPA, GSTZ1, CCNE2, CTHRC1, RAD51AP1, IL16, C6, LPL, TMC8, DRG1, MAMDC2, ACO1, WDR62, STMN1, DEPDC1, SLC26A6, TBCB, ATIC, NARS1, CCNB1, PHF6, ALKAL2, AKR7L, KIF15, PSPH, ANLN, SAE1, ETFDH, RUMY1, CBX1, FERMT2, TIMM9, PUS7, LYPD2, PRCC, AKR1D1, FOSB, FBP1, SGO2, EPRS1, TAF9, RIDA, PPAT, SF3B4, S100P, CCL5, NPM1, SPATS2, CCL21, KLRB1, ANAPC7, SRD5A2, CDCA2, RASGRP2, E2F8, IGF2BP3, ALG3, VIPR1, SLC10A1, HJURP, POLE2, RABIF, RIPOR2, TIPRL, TRIP13, AHSA1, DEPDC1B, ASS1, WDR53, GHR, MTA3, TUBG1, CENPE, ADK, RAD54L, ADRA2B, HNRNPU, AKR7A3, RCL1, ZNF174, CENPM, PBK, ADH4, PON3, CDC25A, OTC, SAP130, GP6, RNF157, TCF21, PSMD14, N4BP2L1, CDC23, PPHLN1, PBLD, TTC36, MCM10, CDC6, TAF6, NKG7, KIF2C, GCDH, CAMK4, GTSE1, ACOT12, GNE, EXO1, SHPK, BIRC5, FLI1, FBXO43, THOC2, RBBP7, SEC14L2, GRHPR, DCAF11, RAB3B, CENPA, FBLN5, DVL3, CKAP4, PYGO2, BSG, CTSV, SLC22A1, GMPS, SSR2, PCK1, GINS3, TTC19, JPT1, MRPL9, H2AX, BAG2, UBQLN4, CBLN3, TARP, RRM2, E2F6, RAP2A, CCDC137, LMNB1, C1RL, RNFT2, CD5L, TSPAN32, WDR12, E2F1, STIL, KIF23, IQGAP3, NAT9, CDC20, CD300LG, WDR4, ERCC6L, POLR3F, DCAF13
Column: DataSheet1.xlsx-TableS5-Table_S5_The_prognostic_potential_of_the_differentially_expressed_genes_in_overall_survival
Caption: Click here for additional data file

Genes (527): F8, ATIC, CST7, SKA3, FYN, CCNB2, SULT1A2, CYP2C9, NME1, ENTREP3, CCDC137, PIGC, MYOM2, CTSW, IL33, TRAIP, CRYAA, C5orf34, THBD, SACK1D, HMGCL, SLC35E3, LILRB1, H2AX, JCHAIN, ASPM, TPX2, PDCD1LG2, PLCB2, FGD2, PIAS3, GZMH, CYP26A1, NAT9, SMC4, NUSAP1, MKI67, COLEC10, PLCG2, CCDC3, ADAMTSL2, NR1I3, PUS7, C1RL, EXO1, HDC, TTC19, SASH3, E2F1, CMKLR1, CDCA3, BIRC5, KPNA2, TCF3, UBE2S, PTGDR, SOCS2, GINS3, HAO2, SRP68, GLOD4, GALNT17, NEK2, TK1, CD4, GTSE1, FAM180A, GPR65, THBS4, TMIGD2, FOSB, ADSL, CCBE1, SPI1, LAMA2, CD300A, CENPK, FEN1, PLD4, FGR, CENPI, FBXO43, IL16, ESR1, CDC25A, TNF, CCNA2, GHR, DCAF7, CDC20, DLG5, NTF3, BIN2, HMMR, KIF2C, CR1, CALHM6, CXCL12, STAT4, METTL6, PEMT, IGFALS, CD5L, ENOPH1, RASGRP2, ERG, NARF, SANBR, KIF18B, IL10RA, CCL5, GBA3, DPEP2, BASP1, FCN1, NCAPG, BHLHE22, DBF4, ARHGEF6, SUMO2, KIF20A, RAMP3, E2F6, GSTZ1, HMGA1, MAD2L1, CDC25C, FCN3, PRAM1, ETFRF1, RSPO3, GP6, UTP6, NUP62, WDR62, P2RY13, SHPK, CDCA2, SLC27A5, PDE2A, UBQLN4, TLCD1, SAT1, SIGLEC1, LYPD2, TMC8, CENPF, CCNB1, STMN1, C16orf54, RNFT2, ACYP1, TAMALIN, ALDH6A1, UBE2T, TRIM45, KIF3A, PDE6D, RUMY2, CDKN2C, SAE1, ASF1B, GRK6, EHHADH, NR2C2AP, TROAP, ATOH8, PDZRN4, PYHIN1, RRP1, LIFR, BLK, DYNC1LI1, UBAP2L, PPHLN1, OSBP2, FOXF1, WAS, CDC45, NFATC1, BUB1, SMARCA2, CDCA8, POLR3F, ACADVL, RUNX3, NFAM1, MYBL2, CSRNP1, LILRB2, DTHD1, DCAF11, CENPM, CD247, HROB, AKR1D1, PCK1, TMEM71, CENPE, FCMR, ETFDH, GPSM3, EMILIN1, C6, CCL21, NKG7, ENG, WDR4, KIF4A, AXL, ERCC6L, FLVCR1, LY6E, CAMK4, CCDC97, DBF4B, VPS35, DUSP2, ADRA2B, EEF1E1, PBK, CCNF, CDKN3, PIK3R5, GIMAP4, CCL19, COL4A4, ADGRE1, SNRK, GNG2, IL33R, FITM1, CD38, ZIC2, RAD54B, KIF11, EHMT2, EDNRB, PRR11, MAN1C1, MCM10, KIF23, SPATS2, ASS1, SH2D1A, TIMD4, JPT1, ERCC8, FAM163B, DLGAP5, PDZD4, DNMT3B, AURKB, VIPR1, SHBG, E2F8, RAD1, LDB2, SKA1, TTK, CLEC12A, LRRC25, SCML2, TIMELESS, KCNA3, CENPH, ACADS, PYGO2, PRIM1, PARVG, DTL, CCT3, FCRL3, PRC1, H2AZ1, FAM167B, ST6GAL2, CLSPN, SLC8A1, PIGM, ART4, ACAP1, IDO2, RFC4, PDCD2L, APLNR, CACYBP, PRKCB, SLCO2B1, PTGER2, TRIP13, POLD1, DTX1, NUP37, CCNE1, SGO1, AURKA, TSPAN32, FOXM1, CKAP2L, ZWINT, ID3, HCLS1, RCSD1, TMEM94, CCT2, CLEC10A, PITPNM3, C1orf162, BMP5, SPC24, SNRPA, ESM1, GIMAP6, FLT3, DNASE1L3, IL10, CENPL, CPZ, SFRP1, RCBTB2, ACADL, TUBG1, MED24, CLEC17A, PDE4B, MFAP4, RRP15, MS4A7, OGDHL, HAAO, CD1C, GGT5, WDR12, SSRP1, IL18RAP, CD300LG, SYNE1, ZNF174, GZMA, CFP, MELK, HJURP, CD244, VIPR2, NDC80, SPN, RCAN1, STEAP4, GPM6A, C7, NUF2, IQGAP3, CD163, SLC7A4, IGF2BP3, METTL2A, ELN, GCDH, ATP8B4, GPBAR1, UCK2, CDC6, BAG2, SGO2, RUMY1, TCF21, SELP, FGL2, N4BP2L1, PIK3CD, CRISPLD2, IGFBP1, ACP5, CDCA5, MPDU1, PLA2G5, ST6GALNAC3, IPCEF1, CETP, RNF180, SLC9A9, SLC38A12, RAD51AP1, UBE2C, PPAT, IL7R, ZEB2, ZNF831, TBX21, KIF15, FLI1, INMT, EHD3, CPT2, DEPDC1, DNAAF5, SLFN12L, RUVBL1, RAD54L, CCNE2, C4orf46, TLR4, MS4A6A, NT5DC2, ALLC, LMNB1, CCT5, ACO1, MYO1F, TCOF1, TARP, NCKAP1L, POLE2, ARHGAP30, SCARA5, EZH2, CRHBP, TOMM22, CCL4, PPME1, CD8A, TNXB, LST1, MT1E, TSN, CLEC9A, MYCT1, SLC22A10, TEK, TAF9, FBLN5, PTPRC, CBX1, CYP3A4, CKS2, TOP2A, JDP2, DOK2, CDIN1, CDKN2A, NPM1, EFNA4, CENPA, STX11, LY9, FAM107A, PLK1, RNF125, BAIAP2L2, RGS18, KIF14, GNA14, GADD45B, ANLN, RNASEH2A, PRF1, CORO1A, NDST3, FTSJ3, GZMK, ARHGAP15, GRAP, THBS1, WDR53, LILRB5, PAFAH1B3, GINS1, CYP2C8, NCR1, CBFA2T3, ITK, SMARCC1, PTTG1, NCAPH, FMO2, RUMY4, DCN, TRMT6, ACKR5, SYTL3, CDCA4, HNRNPU, CDK1, BUB3, ITGA9, C11orf21, AKR7A3, SIGLEC7, SUCLG2, TAF6, EIF3B, MCTS1, WFDC1, VPS72, ID1, RRM2, RNF157, KLRB1, PDE7B, CPEB3, SHCBP1, DEPDC1B, FCRL1, CD226, TMEM38B, ITGAD, OLFM1, E2F7, SEMA6D, PCLAF, SGCD, RIPOR2, SLC22A1, SCML4, ARHGAP9, PBLD, HGS, CXCR6, BMX, DIAPH3, APEX1, ANAPC7, RIPOR3, RBM28, CCR1, CFD
Column: DataSheet1.xlsx-TableS6-Table_S6_The_prognostic_potential_of_the_differentially_expressed_genes_in_recurrence-free_survival
Caption: Click here for additional data file

Paper: PMC9453594
